Paper: PMC7532903
Source: Rummagene, which extracts columns of genes from supplementary tables. Genes are given as human symbols even where the study used another organism, and not in the table's order.

Column: jir-13-619.nxml--Chemokine
Caption: and MS, among others.12,13 Hence, chemokine receptors represent novel targets for treating autoimmune diseases. **Table 1**  Key Roles of Chemokines and Chemokine Receptors in Health and DiseasesCCL1CCL2CCL3CCL4CCL5CCL6CCL7CCL8CCL9CCL11CCL12CCL13CCL14CCL15CCL16CCL17CCL18CCL19CCL20CCL21CCL22CCL23CCL24CCL25CCL26CCL27CCL28CXCL1CXCL2CXCL3CXCL4CXCL5CXCL6CXCL7CXCL8CXCL9CXCL10CXCL11CXCL12CXCL13CXCL14CXCL15CXCL16CXCL17CX3CL1XCL1XCL2
Genes (42): CCL15 CCL1 CCL24 PF4 CXCL8 CCL20 CXCL2 CCL22 CXCL6 CXCL12 CCL5 XCL1 CXCL5 XCL2 CCL14 CCL18 CXCL10 CCL16 CCL19 CCL23 CCL27 PPBP CCL25 CCL17 CXCL3 CCL28 CCL4 CXCL13 CCL7 CXCL14 CXCL1 CCL8 CCL13 CCL11 CXCL11 CCL2 CCL3 CXCL9 CXCL16 CCL26 CXCL17 CCL21

Column: jir-13-619.nxml--Receptor
Genes (18): CXCR6 CCR6 CXCR2 CXCR4 CXCR5 CCR7 CCR2 CCR3 ACKR2 XCR1 CXCR1 CCR10 CXCR3 CCR4 CCR5 CCR1 CCR8 CCR9
